Gene lists read by software from the paper's tables and supplementary files (Rummagene). Names were converted to human gene symbols, whatever the organism studied; row order is not kept.

Genes (6): BRD4, CDK7, DRD2, EZH2, HDAC9, KDM6B
Column: v1.xml-Table_1-Targets

Paper: PMC6986369
